Paper: PMC10866870
Source: Rummagene, which extracts columns of genes from supplementary tables. Genes are given as human symbols even where the study used another organism, and not in the table's order.

Column: 41598_2024_53098_MOESM2_ESM.xlsx-EM_associated_genes-Gene
Genes (66): MTHFSD, FOXL1, DHX8, MKKS, PRPF6, SNRPD3, CELSR2, HNF1B, SNRPC, SART1, KLHL17, SNRNP40, APC2, LSM6, PPIH, SNRPD2, ADD1, AP1G2, SNIP1, GLI3, AQR, CTNNA3, DISP1, MID1, SOX2, RAB3GAP2, SYF2, XAB2, TECPR1, SMAD6, LSM8, SF3B4, SNRPA1, PRPF31, GTF3C1, GLS, PRPF38A, ZMAT2, EFTUD2, PHF5A, SF3A1, NKX2-1, ISY1, RBM22, BUD13, TXNL4A, AMER3, GLI2, ITSN1, SNRPB2, PRPF3, LSM3, FOXC2, SF3B3, LSM7, PCDH1, FOXF1, SF3A2, SNRPA, PRPF19, SF3B6, SNRPD1, SNRPF, SHH, PTCH1, SNRNP200
